Gene lists read by software from the paper's tables and supplementary files (Rummagene). Names were converted to human gene symbols, whatever the organism studied; row order is not kept.

Genes (5): ACTB, SNAI1, SNAI2, TP53, VDR
Column: cimb-47-00810.nxml-Table_1-Gene

Paper: PMC12564130
